Source: Rummagene, which extracts columns of genes from supplementary tables. Genes are given as human symbols even where the study used another organism, and not in the table's order.

Genes (22): AHR, AR, ARNT, BAX, BCL2, ESR1, ESR2, FGFR2, FOXA1, FOXA2, FOXE1, GATA4, GATA6, NKX2-1, PAX8, PCNA, SDHA, SLC5A5, SOX17, TP63, TPO, TSHR
Column: 12916_2018_1183_MOESM3_ESM.docx-0-Gene
Caption: reported here. A list of all the primers used is provided in Additional file **3**  Table S2. Gene names and primer sequences used for real-time quantitative PCR. Housekeeping genes are shown in bold. (DOCX 20 kb)

Genes (20): AHR, AR, ARNT, BAX, BCL2, ESR1, ESR2, FGFR2, FOXA1, FOXA2, FOXE1, GATA4, NKX2-1, PAX8, PCNA, SLC5A5, SOX17, TP63, TPO, TSHR
Column: 12916_2018_1183_MOESM5_ESM.docx-0-Interaction
Caption: Y~age+sex+smoking (or maternal BMI). For those cases where significant interactions were detected (P < 0.0**5**)  Table S4. Significance (P values) of associations between fetal age, sex, smoke exposure, and their interactions (2-way and 3-way analyses), and normalized fetal thyroidal transcripts. Data were log-transformed for those cases where model residuals departed from normality. Statistically significant differences (P < 0.05) are shown in bold. C: controls; SE: smoke-exposed. N/A, not applicable. (DOCX 30 kb)

Genes (21): AHR, AR, ARNT, BAX, BCL2, ESR1, ESR2, FGFR2, FOXA1, FOXA2, FOXE1, GATA4, GATA6, NKX2-1, PAX8, PCNA, SLC5A5, SOX17, TP63, TPO, TSHR
Column: 12916_2018_1183_MOESM7_ESM.docx-0-Interaction
Caption: sex, smoke exposure, or maternal BMI (Additional file 5: Table S4 and Additional file **7**)  Table S5. Significance (P values) of associations between fetal age, sex, maternal BMI, and their interactions (2-way and 3-way analyses), and normalized human fetal thyroid transcripts. Data were log-transformed for those cases where model residuals departed from normality. Statistically significant differences (P < 0.05) are shown in bold. N/A: not applicable. (DOCX 32 kb)

Paper: PMC6198368
